Source: Rummagene, which extracts columns of genes from supplementary tables. Genes are given as human symbols even where the study used another organism, and not in the table's order.

Genes (57): CELSR2, HSP90AA1, GLS, CRTAP, VAMP2, EPDR1, OPCML, ADGRL1, CNTN1, THRB, CADPS, SLC25A44, GNAI1, RHOA, ANK2, SCN1A, MOBP, CSDE1, RAC1, KIAA1549L, SYNJ1, CACNA1A, DLGAP1, TRPM3, CCK, PCLO, CHGB, SLC1A3, QKI, AK5, DAD1, PDE4DIP, PCDH9, ATP6V1E1, RNPC3, SCN4B, ELMO1, FTL, GRIK2, RELN, PNN, TUBA1C, PEBP1, GABRB3, SLC30A3, SNU13, KCNMA1, GAS7, KCNQ3, ATP9A, SLC24A2, KIF5C, MAP1B, PSD3, SLC1A2, PRKCB, PLCB1
Column: 1471-2164-14-571-S3.xlsx-Sheet1-Gene
Caption: were present in all three methods, for a total of 800 independent measures across 18**3**  Additional file 3: Table S2A table with the RNA-Seq estimated allelic ratios used to compare the three different mapping methods  Click here for file

Genes (58): TRPM3, AK5, EPDR1, CACNA1A, PSD3, CNTN1, QKI, SLC1A3, GAS7, SLC25A44, RAC1, DAD1, NPTXR, MAP1B, FTL, PLCB1, ADGRL1, SCN1A, CSDE1, THRB, RNPC3, ATP6V1E1, PDE4DIP, GRIK2, PEBP1, KCNMA1, PCDH9, HSP90AA1, ANK2, SNU13, PRKCB, SLC24A2, GABRB3, PCLO, KIAA1549L, KCNQ3, PNN, CHGB, CRTAP, CELSR2, ATP9A, SYNJ1, CADPS, VAMP2, RELN, RHOA, OPCML, TUBA1C, DLGAP1, SLC30A3, CCK, GLS, ELMO1, GNAI1, SCN4B, MOBP, SLC1A2, KIF5C
Column: 1471-2164-14-571-S1.xlsx-Sheet1-Gene
Caption: (Life Technologies, Grand Island, NY) in the 9 brain tissues are presented in Table **1**  Additional file 1: Table S1A table denoting the allele-switched SNPs for alternative alignment  Click here for file

Genes (21): PEBP1, GLS, METTL25, DAD1, NRXN1, SNN, OPCML, SLC1A3, SCN4B, PCLO, DLGAP1, GABRB3, BTBD9, VAMP2, SNU13, SCN1A, PNN, PCDH9, THRB, ADGRL1, CNTN1
Column: 1471-2164-14-571-S4.xlsx-Sheet1-Gene
Caption: using SNaPshot, for a total of 186 comparisons across the 9 tissues (Additional file **4**)  Additional file 4: Table S3A table with the SNaPshot-measured allelic ratios used to compare NuGen versus gene-specific primed cDNA synthesis  Click here for file

Genes (517): KRR1, CACNG8, PRKCB, SPOCK3, GET1, ZNF407, HLA-B, TARS3, DIPK1C, NIN, HECW2, RBSN, NTRK2, FOXK1, DNAJC6, KIF5C, HS6ST3, ZRANB1, ARHGAP26, NUP50, PPP1R12B, C14orf132, HPSE2, BPNT2, IL17RB, SPTBN1, ELP1, HNRNPA3, GLS, TAFA1, RAB6D, ANK3, UNC13A, WDR82, MOBP, FGF14, SPOCK1, SYNJ2, MDN1, CYB5B, VAMP1, KIAA1671, ZFP91, NFE2L1, C1orf21, GRIN2B, SETD7, CSNK2A1, TSPAN13, STXBP5, ITGB8, RMND5A, GAPDH, PNRC1, SMARCAD1, VEZT, UBR3, PDE4DIP, CTSB, EPB41L5, NCAM1, USP22, MTOR, CGGBP1, VIRMA, ARL5B, HTR2A, CNOT1, DLGAP1, CEP19, SMC2, RAB2B, PRKCA, AKT3, TULP4, MAPK9, PCM1, PNMA2, TTC9, NGEF, MTURN, USP47, IPO9, CASD1, CWC22, MYO6, ELOVL4, LONRF2, EPDR1, CDC42BPA, TMF1, EPS15, NT5DC3, DYNC2H1, GSG1L, TRAPPC6B, RSPH3, NAPB, CEP70, MPHOSPH10, UQCRB, CYP51A1, REV3L, MYO5A, LCLAT1, RYBP, NFKBIA, MTX3, KPNA4, NUAK1, PAQR8, ATF7IP, FUT9, RAB22A, AK5, CDH12, CXADR, NBEA, PGM2L1, ZNF292, MARCHF6, GIGYF2, HNMT, TACC1, MARCKS, RHOBTB3, MAP3K2, GLG1, SORBS2, SCRN1, RYR2, NBAS, MYT1L, HIF1AN, CNR1, GIT2, GGA2, CLCN3, GRIA4, TMOD2, GNL3, DPP6, MTMR10, UHMK1, PTER, CACYBP, PTPRN2, KCNQ3, CCNL1, OPA1, TFRC, LRP1B, ABHD2, POLR2B, SHC3, USP15, OTUD3, SECISBP2L, SENP2, FAM13A, DCLK1, UGDH, RIMKLB, EIF4E2, DPP8, RAPH1, ATXN7L3B, RPA1, RC3H1, GATAD2B, DOCK10, PPP6C, ATP2B4, RAB3B, NRSN1, GLRX, GDAP1, TASOR, DOCK4, ATRN, CALN1, HERC3, AHNAK, CELSR2, RCN1, BCAS1, SYS1, LRFN5, PCDH7, HSPH1, KCNAB1, SLC1A3, TRPM7, NDUFA10, ARHGEF3, RNF112, COL9A3, TIGAR, ERBB4, NCALD, MIA3, FYRD1, ZXDC, AKAP5, SLC38A1, CCDC85A, SMARCA5, RIMS2, PLXNA4, NEFH, DHCR24, CMPK1, SERINC1, SNX30, PIK3C2A, ZNF326, TPP1, SLC24A2, DOK5, TUBB4A, SLC8A3, VAMP2, HMGCS1, B3GALT2, NAV3, HPCAL4, UBE2W, MEF2A, HSD17B4, YTHDC2, GOLGB1, PDHB, PDE4D, GAN, FN3KRP, SPTLC2, AFDN, MAP9, PDHX, PCNX4, BTBD10, TMEM50B, PRUNE2, LMO7, CPSF6, GASK1B, APC, VAT1L, FRG1, EEA1, USP45, NETO1, GNB4, EXOC5, STX17, AP2M1, CTDSP2, DSEL, CHURC1, MPDZ, ZZEF1, WDR7, RGMB, SLC12A2, INSR, NAA38, TMX1, GTF2H2, RAB6B, CNTN1, DNAJC21, GTPBP10, SP3, DLGAP2, SESTD1, FGD4, NCKAP1, TNRC6A, FEM1B, SPRED1, TAOK1, POU2F1, GFM1, GULP1, PPP1R9A, GRIN2A, CCDC186, SBNO1, BMS1, CD59, FAT1, ZNF33B, SEMA6D, NOL9, SRSF12, PAICS, H4C8, ATP6V1C1, RALGAPB, TMEM132B, HABP4, VAPB, GPNMB, ABLIM1, WNK1, TM9SF3, EFR3A, CCKBR, AAK1, RAB11A, NSD1, BCAT1, LGALS8, RBAK, KBTBD2, IST1, SLCO1A2, SRSF4, PON2, DCP2, SAR1B, SLC35B4, ABAT, SORBS1, CCDC25, NAV2, TPPP, SLC5A3, MCPH1, TCP11L1, ENTPD4, LARP1B, FRA10AC1, RAB2A, PINK1, ARIH1, PLCB1, GABRG1, CBX5, DCAF10, AK4, HSD17B12, NF1, AMZ2, MMUT, ATMIN, SMCHD1, SKIC3, KCNMA1, TIPRL, MIB1, KCNJ16, LANCL2, HIPK2, ARHGAP32, HTR5A, KIF3A, HIBCH, RIF1, LSAMP, WASF3, SEC22B, AQP4, APOL2, BMPER, PITPNA, TMED7, RO60, DIP2B, ATG2B, PARG, MOB3B, GABRB2, JCAD, FMN1, CZIB, BDP1, SLC36A1, ZNF638, PSD3, ZNF697, ZNF148, IRF2BP2, SMAD3, ANKRD26, DIO2, NRG3, WIPF3, SWAP70, PHF10, UNC80, DNAL1, EPB41L3, TNPO1, NIPAL3, RAB11FIP2, PAIP2B, DAD1, SYNM, CCDC181, ENPP4, NAMPT, ZNF24, NFAT5, ANKMY2, CNST, SORT1, GSTA4, CHL1, ATP2B2, PIKFYVE, NCOA7, SYNE1, TP53BP1, NDUFS1, SEPTIN4, GABRA4, ARL6IP5, MACF1, ITGA6, ANO5, SV2B, GPCPD1, NPTX1, MFAP3L, KIAA0930, SYT13, FAXC, SLC25A27, HACD3, ALDH3A2, EDEM1, ACTR2, SCD5, PCLO, AFF4, CEP68, MSANTD4, UNC13C, ANK2, ENC1, NEMF, HNRNPU, TARBP1, RBFOX1, GATM, SCAMP1, SLC1A2, MTR, MRPL19, MTUS1, KIAA0408, AKAP6, PPT1, MBP, HBS1L, KCNG3, NBN, FRS2, SYBU, ARNT2, SSR1, ZNF772, SLC25A4, DNAJC15, TTC3, WDR43, DDX42, CCDC6, SORL1, AK9, CA10, SUCLA2, LPIN2, CADM1, PDS5B, XPA, KALRN, LRRN1, PEG3, DIRAS1, MTDH, RASAL2, HDAC4, ARHGAP12, FGF1, ZNF91, SETD2, ITPR2, GRIA2, BLTP1, MATR3, GAS7, WDR19, LNPK, KCTD12, SAMD12, IQSEC1, MYO1B, RIC3, SEC61A2, KBTBD11, WSB2, NAPEPLD, RIMKLA, SUDS3, SGIP1, CACNA1E, THAP5, RABEP1, DIS3, YLPM1, BRK1, MAPK10, CD164, ZC3H13, SETD6
Column: 1471-2164-14-571-S5.xlsx-Sheet1-Gene
Caption: annotated exonic SNPs following alignment with the IUPAC reference, we calculated allelic ratios at 2**5**  Additional file 5: Table S5A table listing all genes with allelic ratios ≥2 in the 14 DLPFC samples following IUPAC alignment  Click here for file

Genes (64): ATF7IP, LGALS8, RBFOX1, RBAK, PPP6C, CCPG1, PTAR1, SMAD3, PITPNA, NIPAL2, POLR2B, NRSN1, SLC25A12, PARG, SNX30, KRR1, CRYZ, RPA1, GFM1, RIC3, LMO7, EFNA5, RAB2B, SPTBN1, DPY19L2, HSPH1, CASD1, CGGBP1, IST1, MIA3, HIF1AN, FRG1, AHNAK, RAPH1, ANK3, CTSB, CCT5, PALM2AKAP2, MARCHF1, NAMPT, ENTPD4, SESN3, HSD17B12, DNAL1, ATXN7L3B, KCNAB2, ATP2B4, ELOVL4, TBL1XR1, TIGAR, SLC36A1, MSANTD4, ZNF33B, GLS, NIN, CNOT1, RC3H1, SETD2, SNU13, ANKRD26, MEF2A, SEC22B, IRGQ, KCNJ16
Column: 1471-2164-14-571-S6.xlsx-Sheet1-Gene
Caption: the 52 genes are identified as ncRNAs, but we can only exclude one ncRNA (LINC004**6**)  Additional file 6: Table S6Genes exhibiting AEI using stringent correction for within-sample variability  Click here for file

Genes (48): ATP2B4, NRIP3, PTAR1, RPRD1A, SYBU, SETD2, NGRN, OSTM1, CASD1, GLS, CCNT2, AP3S2, CCDC25, MYCBP2, KDM5B, SNU13, NRSN1, TIGAR, HIPK2, SLC25A12, MSANTD4, LMO7, APOL2, NIN, SESN3, SDCCAG8, KALRN, TBL1XR1, STRBP, CNOT1, TP53BP1, UBB, CCPG1, SEC22B, SPOCK2, CLCC1, KCNJ16, EFNA5, PARG, DOCK4, AHNAK, ANKRD26, GABRB1, CCT5, NIP7, RGMB, AP2M1, WDR82
Column: 1471-2164-14-571.nxml--Gene
Caption: This yielded only 52 genes in which AEI was observed in multiple samples (Table **3**)  Genes with AEI ≥1.5-fold following stringent correctionaAHNAKANKRD26AP2M1AP3S2APOL2ATP2B4SESN3C12orf5CASD1CCDC25CCNT2CCPG1CCT5CLCC1CNOT1DOCK4EFNA5GABRB1GLSHIPK2KALRNKCNJ16KDM5BKIAA1826LINC00461LMO7LOC729799MYCBP2NGRNNHP2L1NINNIP7NRIP3NRSN1OSTM1PARGPAR-SNPDIA3PPTAR1RGMBRPRD1ASDCCAG8SEC22BSETD2SLC25A12SPOCK2STRBPSYBUTBL1XR1TP53BP1UBBWDR82

Paper: PMC3765493
